Source: Rummagene, which extracts columns of genes from supplementary tables. Genes are given as human symbols even where the study used another organism, and not in the table's order.

Genes (1324): FOXP2, MMP2, PPM1L, MGMT, DNMT3A, TFDP1, CFLAR, FEM1B, CDC42, G6PD, GAS1, PSMC2, THPO, IAPP, MAP3K4, EIF4G2, PPARG, CASP2, ITGB2, ALOX15, PIDD1, STAT1, MSH2, MOB1A, HIPK1, RASSF5, MUC1, TNFRSF4, RNASEL, IGF1R, TGFB1, USP10, MYD88, BIK, MAPK8, SFPQ, CDIP1, PIM2, POU5F1, NME2, TAF6, SELE, GDF15, PSMD13, CCN2, HSF1, NTN1, MADD, RHBDD3, CYP1A1, YWHAE, TRAF2, UNC5C, NBN, PPM1G, EIF3F, HSPA8, SUMO1, ANXA5, LMNA, PPIA, MCM2, PHLPP1, NIBAN2, SET, ARRB1, HSPA9, DIABLO, EEF1A1, ELAVL1, CREB1, NOP53, YWHAG, PRODH, ING4, FAF1, CDKN2A, UBE2D3, PRKCB, TNFRSF1A, MAP3K3, STK4, MEF2D, ID1, TNFSF8, MALT1, E2F2, OMA1, PAWR, CD70, VDAC1, CTBP1, KLK3, GNRH2, TET2, CDK11A, PERP, TP53I3, NTF3, BIRC2, NOL3, PRDX5, NPM1, GH1, BAG3, TNFSF13, LMNB1, CCNE1, MYLK, SETD2, FOS, AR, HTATIP2, BCL6, DAP, ETS2, MAF, TIAL1, IL13, PPP1R13L, DEDD2, VDR, SMAD4, COL4A2, DDX5, INSR, CYP2E1, TGFB3, CIDEB, BNIP3L, BCL10, TICAM1, SERPINB9, IL17A, SRSF2, CERK, PEBP4, CCR5, HBB, BCL2L11, STMN1, TNFRSF25, TOPBP1, TNFSF12, APAF1, HRK, HSP90AB1, TXN2, ERCC1, MAP3K6, MTDH, PAK1, MAPKAPK2, MAP2K4, ACTA1, GSR, TSC22D1, S100B, BOK, PRKD1, CD274, HLA-G, PGF, NFKBIB, FAIM2, GPER1, HLA-B, ITGA6, ERN1, PPP3CB, GADD45G, SAV1, CCL2, MIF, YAP1, CDK2, TANK, DSG1, GORASP1, EIF2S1, CD28, CRYAB, TAB1, PSMC4, PRKAB1, NR1H2, MAGEH1, XRCC6, SMAD2, ID2, RELA, CCN4, THAP3, H4C16, PTEN, NUDT6, PIK3CA, RIGI, LALBA, ITGB4, BMP4, CRADD, TNFRSF13C, PRKCD, EP300, CEBPA, MEF2A, IL6R, UBD, HTT, SNAI2, PSMB8, CXCR4, EGLN3, BTK, IFNA2, PPP1R15A, RYBP, PIK3R3, HIF1A, GDF6, FCMR, LTBR, TNF, RHOB, CREBBP, BCL2L10, NUMA1, TOP1, DDIT3, ITGB3BP, SFN, CD38, DKK3, PDCD10, ATP2A2, PLAU, SOX9, CDH2, KITLG, TNFRSF10C, P4HB, RBX1, MAP4K4, LGALS1, TRPV1, NLRC4, DAB2IP, RTN3, CEACAM1, UXT, IL2, PIK3R1, SERPINF1, IGFBP3, CNR1, PKN1, SIRT6, FOXA1, SLC2A1, RALA, HIPK3, GZMB, RARA, LTF, HSPD1, XBP1, FGF7, IL1A, MMP9, CD4, FASLG, APEX1, BECN1, XRCC1, ATR, TRIM21, MLH1, GNAS, PSMC6, TRAF3, TNFSF11, CENPS-CORT, PEA15, SRGN, TRAF6, SOCS3, MXD1, STK17A, NRP1, NFATC1, IL1R1, RAD51, CDK5R1, HLA-DQB1, SMARCA2, E2F3, AATF, ATF2, PECAM1, MRPL41, YWHAB, E2F4, GJA1, BNIP1, JAK2, PTPRC, INS, IGF1, HDAC3, IGF2R, BGLAP, NTRK1, LMTK2, NAIP, IL6, RUVBL2, NLRP1, EIF2AK3, KLF5, UCP2, ZAP70, AGER, DAPK1, HMGCR, PAX2, AFP, MMP1, IL24, TLR2, EPOR, MAP2K2, HDAC2, IFI6, GAST, SLC25A4, TXNRD1, LDHA, SGK1, PPM1F, HSPG2, KAT2B, GPX1, ZEB1, GABARAP, ICAM1, NOS3, HDAC7, RB1CC1, BIRC5, TP73, TNFAIP3, PTGS1, EGFR, KAT5, PTTG1, NDRG1, TUG1, RNF144B, SPP1, RPS6KA2, GAL, SHC1, GSK3A, TFAP2A, CDK7, CTNNB1, TP53, NFE2L2, GSTP1, NME6, PLEKHO1, ITIH4, HSP90AA1, ATF4, PTN, XAF1, ARHGDIB, BAG5, ACP1, PML, BIRC3, KRAS, NME1, NUPR1, GOLGA2, VEGFC, FOXO1, FGFR1, RBM5, TSC1, TNFRSF11B, MAP3K14, FGF4, CELF2, SIAH1, TP53INP1, PIK3R2, TNFSF4, PIM1, PMAIP1, CSF1, HMGB2, CSRNP1, CDK6, PARL, CFL1, GAPDH, PDGFRA, TOP2A, THOC1, PDCD7, TSC2, KLF6, AEN, PRKG1, PSMD1, BIRC7, TXN, SPHK1, CCAR1, THBS1, TIGAR, PPARA, PPID, ODC1, APP, JAK1, CD40LG, DEDD, PPP2CB, IL18, MAP1LC3B, HSPA4, NFKB2, PDCD6, LTA, ETS1, PLK1, PRKACA, HYOU1, GADD45B, KPNB1, FKBP8, EPHA2, FN1, CD27, EAF2, HNRNPA1, NFATC2, PSEN1, CHI3L1, SFRP1, TGM2, MUC4, FYN, MAVS, YWHAH, GCG, DPP8, TP63, RNF34, NOD1, NEDD9, PTGS2, MET, PRTN3, THAP1, EIF2AK2, MAPK10, SOX2, CLU, PAK4, ERBB4, GSDMD, PSMC5, ZBP1, TUBB3, HTRA2, TKT, LMTK1, EIF4G1, RACK1, ATG5, SHH, CD8A, BRCA2, IFNG, CDK1, MAP3K1, CAPNS1, CAPN2, TNFRSF13B, HIP1, CRIPTO, BEX2, RPS6KA3, TUBA1B, CD14, PLA2G4A, CXCR3, CAT, PRKRA, F3, DAPK3, SOD2, ADIPOQ, AREL1, WNT1, DAD1, PTK2B, F2RL1, PRKCQ, CSNK2A1, RET, GDF2, MAP2K6, DNTT, TRIM28, MVP, PLAUR, PTRH2, TRADD, PRNP, SORT1, SRF, ROCK1, MAPT, SOS1, TYMS, IKBKB, TRPM2, TNFAIP8, AKTIP, MAGED1, IPMK, TSPO, HOXA5, CCNG1, FOXM1, SIRT1, EZH2, DNAJA3, YBX1, GAB1, RAD21, KMT2A, CBL, GDF5, MAPK3, GSN, NAMPT, ULK1, DIDO1, PTPMT1, PRKCG, XIAP, CDK4, PEBP1, PDCD5, UBB, MECOM, NDUFA13, JAK3, ITCH, ATP8A1, PPT1, JUN, SPATA3, BUB1B, SNCA, RARG, TIMP1, SMPD3, PRPF8, KDR, APC, RNF31, OLR1, RHOA, SQSTM1, AHR, INPP5D, IRS2, PSMD10, UBE2D2, DCC, TNFRSF9, SMPD1, MMP7, RAF1, TNFRSF11A, PTHLH, ARNT, C1D, LYN, CCN1, PRKCH, PDCD1, DSP, SLC25A6, CENPS, TNFRSF1B, REL, CERKL, IL7, GLRX2, TPX2, USP7, NGB, DNAJA1, CASP10, PGR, RIPK3, STK24, RPS6KA1, ILK, RARB, RPS16, OPA1, TIA1, IDO1, STAT6, FNIP2, JADE1, MAP3K11, UHRF1, TFRC, CCAR2, DCAF1, EBAG9, S100A9, CD19, CASP12, EGF, AKT2, ITPR1, CHEK1, HSPA5, BID, BCLAF1, SP1, CKS1B, P2RX7, PHLDA2, PKM, AKT3, ACVR1C, ID3, TGFB2, SH3GLB1, ING3, NLRP10, VEGFA, CDKN3, IGFBP5, CAAP1, TTF2, CIDEC, PINK1, PSMD4, PAK2, BMI1, ALK, NR4A1, AGAP2, CASP6, RNPS1, GPT, PTPN3, SFRP4, RFFL, XRCC5, HAX1, TGFBR1, MAP3K15, FOXP3, GDNF, PSMD2, CXCL8, MAPK11, ALB, NOTCH3, TRIM27, SOX4, ADK, FAIM, BSG, HSD17B10, ACIN1, MITF, GZMM, SH2D1A, CTRL, EIF3A, KLF11, TGIF1, TAX1BP1, CCNA2, ANXA1, IL31RA, TRAF4, PIN1, MYCN, PRDX6, DCK, SEMA3A, AIM2, TGFBR2, IRS1, DNASE1, EPAS1, SOAT1, SATB1, AREG, ANP32A, MYB, CYCS, TNFRSF21, PDGFB, ACHE, TLR9, RUNX3, IL10, DHCR24, CASP14, BFAR, PTCH1, NDRG2, PPP2CA, BRCA1, PLEKHF2, ESR1, TNIP2, EI24, HSPA1B, GSDME, MKI67, HDAC6, PRKDC, BCL2L15, TRAF1, CTSD, CD247, TNFRSF12A, ASAH1, PLSCR1, DNMT1, SMN1, IKBKE, JUP, ING1, APOE, BCL2L2-PABPN1, CIB1, MAX, LEP, BCL2, FHIT, BMP7, CSF2, PTPN11, MAPK13, CDC25A, DKK1, KHDRBS1, PDCD4, ENDOG, CTSB, ECSCR, CXCL10, SELP, LGALS3, CALM1, PRDX3, MDM4, CYP1B1, HELLS, YY1, DUSP19, PDP1, KLF10, MAP2K1, GFAP, FGF2, CALR, MAP2K5, CCNB1, TNFSF10, ZFAT, PARK7, SOD1, RIPK2, TNFRSF10B, IFNB1, AURKA, PCNA, FLT4, VIM, RUNX1, KEAP1, PRF1, WT1, YWHAZ, AVEN, GAS2, SKP2, CDK9, IL6ST, CSF3, BMP6, SMAD3, IL2RA, DUSP1, CSE1L, DNASE1L3, NTRK3, DPF2, CASP4, MLKL, SLK, NLRP3, MAPK7, CDKN1A, LATS1, FGFR2, RAG1, AXL, TUBB, HMGA1, SFRP5, EDN1, DDIT4, CYLD, AGTR1, SIRT3, TNFRSF8, WWOX, SPHK2, PARM1, GSDMC, PPARGC1A, TNFRSF17, EPO, SLC9A1, DAPK2, ANGPT1, BIRC6, PYCARD, H1-5, CAST, ZBTB17, STPG1, ALOX12, MAP3K7, STAT5B, STK3, NGFR, CHEK2, RASSF1, F2R, GRAMD4, APIP, MDM2, STUB1, ANGPT2, CARD14, AXIN1, PPM1D, NUCLEOLIN, CASP1, BCL2L14, ITGAV, ABCB1, PEG10, TP53BP2, CDH1, PLG, AIMP1, MELK, HRAS, NGF, SEMA5A, PIK3R4, NAIF1, ITPR3, PSMD9, ATRAID, PCSK9, PPP1CA, GCLC, FASN, NCAM1, DAP3, SHISA5, GRB2, TLR3, CCL5, KRT8, TG, NOX4, NFKBIA, NIBAN1, FLT3, TNFRSF18, DNM1L, TMBIM4, APBB1, SIK2, CXCL12, ABCG2, PRKACB, HK2, TFDP2, BCR, BNIP3, SPTAN1, SEPTIN4, TAT, FOXO3, ABL1, TP53AIP1, IFI27, CCR7, HSPB1, HSPA1A, MCL1, NOTCH1, IL4, PXN, PPP3CC, PTPN13, ARRB2, CDK5, PPM1A, CASP5, CAPN1, VCP, PPP2R2B, PPP1R13B, BBC3, FAS, STEAP3, XDH, BRAF, CSNK2A2, TNFSF15, CAV1, PIK3CB, IRF7, NDUFS4, MAP1LC3A, PSEN2, NRAS, DPP4, KIT, ATF6, PSMD3, PRL, CDKN2B, SRC, NTRK2, RTN4, IFIH1, E2F1, NOS1, SPARC, NFKB1, SOCS1, DFFA, PTPA, SPATA4, MAPK8IP1, VCAM1, GFER, BAG4, TLR4, KNG1, GIMAP5, NME5, FGFR3, UNC5D, MDC1, PIM3, POLR2B, SYVN1, RPS3, UNC5A, MFN2, THAP2, UBE3A, CTLA4, HDGF, CD47, IL1B, VDAC2, MOAP1, PDK1, PHB1, BCL2A1, SYK, GLI1, DAXX, CIDEA, TRIAP1, RELB, IL11, AIFM1, HIPK2, TFPT, XPO1, HSP90B1, PTPN6, GLO1, BMX, PRKN, RNF13, MTOR, DPP9, PPARD, ABCC1, ANXA2, CFTR, CRP, PLSCR3, NRG1, PLA2G6, CTNNA1, CD36, SMAD7, IGF2, NRP2, CASP8AP2, IL15, SREBF1, CDC25C, FASTK, MAPK14, TNFRSF6B, STK17B, RNF7, IL1RN, H2AX, HGF, ITGAM, CDK11B, PSME3, ATM, BDNF, PPP3CA, DYNLL1, TIMP3, PHLDA1, STK11, RASSF6, PRKAR1A, PTGES, EIF5A, PRKCI, HLA-A, CD69, HDAC1, PLK3, PLD1, SLC25A11, SAP18, JUND, DNAJB13, HMGA2, HLA-C, ESR2, PDCD2, DUT, RARS1, IRAK1, TRAF5, DEK, HMOX1, CLN3, SH3KBP1, UBC, S100A8, OSMR, RAC1, KLF4, YWHAQ, ALPP, CIAPIN1, NPPA, TF, BAD, PROM1, OGG1, BEX3, BAG1, U2AF1, DDIAS, CCND1, CASP8, CASP9, IRF3, FCGR3A, GSDMB, CDKN1B, RIPK1, MKRN1, IFIT2, TPP2, KLLN, MMP14, PPP5C, CCND3, NR3C1, NOD2, IVL, IL21, PRKCZ, API5, TIMP2, GSDMA, PLEKHF1, HNRNPK, TNFSF14, ELK1, EPHA3, HDAC4, BCL2L1, PPP2R1A, HDAC9, RUVBL1, PIK3C3, IFT57, IKBKG, BMF, IL3, RXRA, NOS2, BLCAP, MAGT1, FGF14, PRDX2, FGFR4, EIF4EBP1, RALBP1, S100A4, PARP1, CD5L, SMPD2, TXNIP, UACA, BCAR1, BCL2L2, EGR1, ATF3, GSK3B, LCK, TRIB3, UBE2K, BARD1, ADM, DLC1, TYMP, CIP2A, KRT18, IER3IP1, CNR2, ELAPOR2, DDX3X, AMBRA1, AURKB, CASP3, ELANE, STAT5A, CTSG, DRAM1, PIK3CG, TPT1, HMGB1, GZMA, PSMC3, UNC5B, EIF4E, PDPK1, AIFM3, SERPINB5, WWTR1, PHLPP2, ADA, CHUK, CD44, AKT1, BCL2L13, SIX1, RPS6KB1, BAX, PLCG1, ACTA2, FIS1, MAP2K3, ACTB, VHL, IRF1, CD80, FAP, MFGE8, TP53BP1, COX5A, MAD2L1, SERPINE1, LCN2, LRBA, IFNA1, ERBB2, H1-1, ASAH2, MEFV, TNFRSF10D, PRDX1, MMP3, RUNX2, SIVA1, LGALS9, CUL1, CCND2, NFKBIE, RB1, PSIP1, RPSA, GNLY, ERCC2, GHRL, MT-CYB, SFRP2, CANX, NF2, C1QBP, FBXW7, BAG6, IRF4, PDCD6IP, STAT3, IL9, PRKCE, CARD8, KL, ADCYAP1, TGFA, UGCG, CASP7, SKP1, EZR, WEE1, ERBB3, NIBAN3, PRKCA, NOTCH2, TMBIM6, LRRK2, NQO1, AGT, ITGB1, MAP3K5, IL5, GNRH1, BCAP31, MAPK9, UBE2D1, MAPK12, PDGFRB, BCL2L12, FLT1, CR2, GATA4, RASGRP1, RNF41, MYC, CARD11, MPO, HUWE1, GADD45A, TNFSF13B, HCK, GAS6, KRIT1, MAP2K7, IL7R, MAPK1, FGF1, PAX3, CAMK2G, DDB2, PPP2R5C, ITPK1, BMP2, FADD, CALM2, CLSPN, RPS27A, ALOX5, CSRNP3, LATS2, PRKAA1, ELAPOR1, IER3, PTK2, HSPB2, CARD16, ZC3H12A, MAP3K2, TNFRSF10A, AIFM2, DFFB, STK26, CTSL, TERT, CTTN, TWIST1, HBEGF, SLC25A5, CD40, BAK1, PEG3, PPP3R1, PIK3CD
Column: IID3-13-e70136-s002.txt--PANotosis-related_genes

Genes (307): FCGR2A, RPL23, PEX13, NAMPT, UGDH, HNRNPH3, ALOX5, ALB, ASPH, HNRNPUL2, PSMD11, SRD5A2, KRT17, IGFBP3, HSD17B4, PPBP, CCDC86, TMPRSS2, SCGB1A1, CXCL5, DDX21, TCP1, ATP1A1, RPN1, ILF3, CARMIL1, SCD, PSMC2, PSMC4, ATP5F1A, NDUFS2, UGT1A1, SCP2, LRPPRC, ATP2A2, IFIH1, PRDX6, AGPS, PHYHIP, BBIP1, ADI1, SERPINA3, COPA, RPS7, PSMC3, VEGFA, EPHX2, SMCHD1, MYC, DPM1, PRKDC, YWHAE, VCP, PDCD11, AR, PEX11B, FER, AMACR, PSMD2, ANGPT2, RUVBL1, PPP1R8, ABCD3, CTSG, IGFBP7, SLC1A5, ACE2, FGF7, ELN, PLA2G2A, CCL2, PHYH, HSPA9, PSMA6, HSPD1, PRIM1, YWHAZ, CXCL1, PLA2G6, PEX26, MYD88, PEX5, SLPI, PEX1, CP, HADHA, FAF2, SART3, SERPINE1, WDR36, EGLN1, PRPF8, IL6, SFTPD, FLNB, XDH, G6PD, ATP1B1, IL18, POLR2A, CCT2, TNFRSF1B, STAT3, HABP2, IL10, SFTPB, TKT, RNF213, SMARCA5, MIF, EPAS1, GSTT1, VWF, HSD17B10, ATP1A3, HBG2, PEX7, ANGPT1, MMP8, CCR6, CLTC, PSMD3, HSPA1A, MMP9, EPRS1, SETD2, HSPA5, MYO1B, MYO1C, MYOF, UQCRC2, DDX27, CXCL8, GPI, STAT1, TRPV4, EDN1, PI3, DLD, LTA, AGT, SULT1A3, GUSB, FASN, FLNA, DHX15, PLG, NOP56, F3, CAT, TRIP12, CPS1, IL1B, NOS3, PSMC5, TRPA1, VHL, GSPT2, HSP90AA1, CAD, HNRNPM, PSMC1, ICAM1, ABCA3, MPO, CSF3, AHR, HACL1, RSL1D1, CR1, GDI2, HAMP, RPS27A, SND1, GSTP1, CRP, ELANE, HADHB, CXCL10, RRP12, GNPAT, KRIT1, SF3B1, MAPK14, EIF3F, NOP2, PEX11A, NOS2, SLC25A5, IL1RN, TLN1, IL1R1, DUSP1, UCHL1, PEX2, ANOS1, TF, EIF3A, LUC7L2, ACLY, HMGB1, UQCRC1, BRIX1, FIG4, OTUB1, XRCC5, HSP90B1, RRP1B, TNF, NOP58, CUL4B, PSMA1, SHMT2, TUBB, GTPBP4, LASP1, SACS, ITLN1, JMJD1C, NUP107, SRRM2, PEX6, COPB2, THBD, SQSTM1, F5, GSTM1, MATR3, TRIM23, CCT3, ALDH3A2, NR4A1, PEX12, PGD, SNRNP200, EGFR, PABPC1, HSPA8, U2AF2, SLC25A17, EEF2, NFKB2, PA2G4, XRCC6, DHX9, DHX57, DYNC1H1, PSMB5, RHOA, TGFB1, CD14, TJP1, BARD1, PDCD1, PEX10, S100A12, CSTF1, SELL, FBL, AKT1, HIF1A, AQP5, SELE, WDR46, HIF1AN, SERPINA12, LCN1, CD274, RPS3, PTBP1, IFNAR2, IQGAP1, SELP, ADM2, NCLN, PSMC6, ALDH1A1, PSMA4, ITGAM, IL13, ACE, PSMA7, MACROH2A1, TTPA, PEX16, RTN4, ABHD12, MSH2, CD40LG, USP18, DNAJA1, PLA2G7, PEX14, SFTPC, SLC3A2, PSMD12, DDX3X, MAPK1, IFNB1, DCAF8, PEX3, MYH9, ACAA1, PFKP, ACOX1, LBP, NFKB1
Column: IID3-13-e70136-s002.txt--ARDS-related_genes

Paper: PMC11760491
